Gene lists read by software from the paper's tables and supplementary files (Rummagene). Names were converted to human gene symbols, whatever the organism studied; row order is not kept.

Genes (10): ACACA, ACOX1, ACSL5, CPT1A, FABP3, FASN, LPL, SCD, SLC27A1, SREBF1
Column: mmc1.docx-0-Abbreviations

Genes (7): ACACA, ACOX1, ACSL5, CPT1A, FABP3, FASN, SREBF1
Column: mmc1.docx-1-Genes

Paper: PMC13757506
